Paper: PMC5296276
Source: Rummagene, which extracts columns of genes from supplementary tables. Genes are given as human symbols even where the study used another organism, and not in the table's order.

Column: NIHMS825343-supplement-2.xlsx-ST2-Unnamed_2; NIHMS825343-supplement-2.xlsx-ST4-Unnamed_1; NIHMS825343-supplement-2.xlsx-ST5-Unnamed_1; NIHMS825343-supplement-2.xlsx-ST6-Unnamed_1
Genes (12): CPEB4, HOXC13, VEGFA, NFE2L3, MAP3K1, LY86, LYPLAL1, RSPO3, ADAMTS9, SFXN2, KCNJ2, GRB14

Column: NIHMS825343-supplement-2.xlsx-ST9-Unnamed_1
Genes (11): SLC38A11, ECHDC1, WARS2, MTCL3, ADAMTS9, RNF146, RSPO3, PRICKLE2, KIAA0408, GRB14, COBLL1
